Paper: PMC10922838
Source: Rummagene, which extracts columns of genes from supplementary tables. Genes are given as human symbols even where the study used another organism, and not in the table's order.

Column: v319.xml-Table_1-Gene
Genes (32): CFB APOA4 CPN1 C1S PRDX2 LRG1 TAGLN2 FN1 ORM2 SELENOP C1R C9 ALDOA SAA2 AFM LBP CRP PPIA IGFBP4 HGFAC A2M SAA1 CFHR5 F10 HP ORM1 CP RARRES2 CALM3 MCAM MAN1A1 KLKB1
